Paper: PMC9852289
Source: Rummagene, which extracts columns of genes from supplementary tables. Genes are given as human symbols even where the study used another organism, and not in the table's order.

Column: 41598_2022_Article_24529.nxml--Gene
Caption: sites under positive selection within giant cetaceans, we used SLAC, MEME, and FUBAR (Table **1**)  Codon positions under positive selection detected by the site model using FUBAR and MEME using genes treesFUBARGHSRIGF2IGFBP2IGFBP7EGFLCORLPLAG1ZFATNCPAG
Genes (8): LCORL, IGFBP7, EGF, ZFAT, IGFBP2, IGF2, PLAG1, GHSR
